Paper: PMC6458851
Gene lists read by software from the paper's tables and supplementary files (Rummagene). Names were converted to human gene symbols, whatever the organism studied; row order is not kept.

Column: LSA-2018-00233_TableS5.xlsx-human-Unnamed_0
Genes (8): HSPA1A, WTAP, GDPGP1, GJD3, HNRNPH2, ZNF324B, HPRT1, FTO

Column: LSA-2018-00233_TableS1.xlsx-DCM_enriched-ENSG00000258643
Genes (2425): NINL, IGF2BP2, PEAK1, ZNF646, KCNH2, LRP3, ADCY5, PACSIN1, CHERP, FOXO6, OBSL1, ZNF619, DNAJB12, ZDHHC7, RHOJ, ATXN1, PRRG1, RPUSD2, ZNF653, HCFC1, ZNF513, TECPR2, FBRSL1, SLC37A1, PDGFA, PPRC1, PCDHGA7, MSC, NGFR, POM121, ZNF142, TNRC6C, PLCL2, MINDY1, TOP3B, CAMKK1, KIF1A, GSE1, MYCN, PDE4A, ADRB1, B4GAT1, CABLES2, SDHAF1, FGF18, C10orf62, GUCD1, ZBTB16, GNB3, FAT4, SPSB4, SYNPO2L, NDN, PLEKHM3, MAVS, URB1, MEN1, FAM222B, GPR17, NLRP1, C19orf44, EPB41L1, FOXJ2, XIRP2, PXDNL, APBA2, LMOD3, ZNF592, TAF3, NEURL1, GNAO1, TSSK6, GPRIN1, PCDHGA11, GON4L, PCYT2, SRRT, APBA3, MELTF, EGR1, ABR, SH3BP4, KAT14, GINS4, MED11, PLEKHF1, NEXN, PTPN23, CCDC9, RADIL, IL17D, CUX2, WDR89, BCOR, AGAP6, SAP130, SART1, AKAP8, PPIL2, MNT, ZNF256, DIRAS1, EFNA1, ZFP30, HSPB6, JAKMIP3, GRIK5, NUMBL, CHD5, SPPL2B, MAD1L1, HEG1, ZNF703, LRPAP1, DEAF1, NUDT16, ARHGEF40, PLCE1, TYW2, PCNT, USP27X, CCDC88C, PWWP3A, CDC42BPB, ULK1, PLEKHO1, ZNF394, DOT1L, ZNF536, SEMA4D, CARNS1, JCAD, TSPAN9, BTN2A1, FZD1, SLC27A3, FRMPD1, SCARF2, CCDC57, CITED2, BRD1, ADRA2B, CCDC85A, TSTD2, TTLL3, L3MBTL2, DDA1, PCDHA13, FZD7, APLNR, GBA2, RASL12, EXT1, KCNC4, AFAP1L1, ZNF467, GSG1L, RRS1, MAPT, HRNR, LOC102723996, CBFA2T3, CRTC1, MYH14, DHCR24, ZNF418, MORC2, PALLD, INF2, XXYLT1, SLC25A23, SLC66A1, BCL9, ARHGAP31, SLC34A3, SLC35E2B, ZXDA, OSBPL5, SPDYE6, GPAT4, CAPN15, LRRC3, RDH14, ZFP36, ILF3, STARD13, MOCS1, RPL36A-HNRNPH2, ADCY6, ZNF764, PANX1, PHACTR1, ADCY9, BORCS8, ACKR3, WNT9A, MYOM2, FIGN, TUSC1, NCOA5, WFS1, SLC16A8, GPR68, CTNND2, STK35, TNXB, SAFB, TUBB4B, NTNG2, FIBIN, SPMIP1, ACOT11, FAM180A, FZD5, ZC2HC1C, SDC3, CHST14, STBD1, FAM217B, TNIP1, HIP1, SON, EIF4G1, HUWE1, PNMA8B, LCN10, CHAMP1, SLC2A12, CHGB, ZNF234, ADRA2C, NR1I3, RUSC2, ZNF366, MAFK, BHLHE40, PODXL2, C17orf107, NHERF2, ZNF577, ATP2B4, OXER1, GRIN2C, SOCS1, P2RY2, WNK2, ZGPAT, CHD6, TXLNB, MAP6D1, OLFML1, MRTFA, ASB6, TNK2, MOCS3, PCDHGA8, KDM8, NAXD, CDH5, ABLIM3, ADARB1, ATN1, RBPMS, VIPR1, CEP295NL, THSD1, ZNF839, BICD2, RPRML, GPATCH8, STARD9, PCDHGB5, PLEKHM1, CAND2, CACNA1H, LRRC14B, JPH1, KIAA1549, SLC45A1, XPC, TAS1R3, EDNRA, TENT5B, CLIP2, CALCOCO1, ACOX3, GLI3, ADGRG1, NPIPB13, AFF1, BAHCC1, ACSF3, RGS3, EPPK1, ZNF559, CAMSAP1, IGSF8, KAT6B, CDH22, FOXS1, CCR10, CELSR2, PLXNA1, CLDN23, PCLO, GCOM1, ADAMTS14, ELL, ZNF827, VSTM2L, CAVIN2, CTIF, PCDHB13, RORC, GLI2, F10, ZNF398, MGRN1, SRF, HS6ST1, RAB15, SPHKAP, ALG12, AGPAT3, TAF4, IFIT3, ZFHX2, FHOD1, TBX2, ZBTB45, NAA40, ZNF576, LSM4, LRRC8A, CD248, AKAP13, IL3RA, CDK12, DUSP7, STX18, UBE2QL1, DIDO1, GNG7, LOXHD1, NANOGP8, RAI1, DHX33, LCNL1, KCNJ4, EEPD1, SMO, RAB11FIP5, S1PR3, PGAP4, PNMA3, BCL7B, ACTN2, C2CD3, ZNF132, JARID2, EFCC1, CCM2L, CASP9, TGFBRAP1, SULF2, TMEM179, KCND3, SGSM1, EHMT1, SSH1, TOR1A, PCDHGA9, ZMIZ1, BAMBI, MYPN, BIN3, RHOG, AKAP17A, ENTPD6, LRRC4B, BRSK2, GYS1, CDKN2B, MSTO1, EMILIN1, PROSER3, ZNF460, RPRD2, OBSCN, TRMT44, MAPKAPK2, GTF3C1, MFHAS1, CASZ1, MID1IP1, RABEP2, ZNF701, ZBTB10, AP5B1, INKA1, FIZ1, ESS2, RIPOR3, DOC2B, AXIN1, TRIM26, VAPB, FHOD3, ZBED3, FAHD1, ZNF343, SAPCD2, CLEC3B, TMEM259, MRFAP1L1, MSRB1, CTNND1, PPP2R2D, ADAMTS1, DDX51, LPAR5, INKA2, ZNF668, PRKN, RBPMS2, KDM4B, BLOC1S3, TSHZ1, MEX3B, PPP1R9B, NUTM2D, NACAD, SLC46A2, ASB18, ZNF212, DAGLA, PROSER2, HHIPL1, CROCC, PRKRIP1, ZNF662, PDCD11, ZSCAN26, MRPL57, CBARP, MARK4, EPHA2, TMCC2, EXTL3, DUSP16, PANK4, SEMA3F, LGI4, LMOD2, TAF7, TIGD2, AKAP8L, GP1BB, ARHGAP23, NCKAP5, KIF26B, LGALS3BP, HSPA6, OAZ2, ECE1, HYAL1, LMTK2, TAF15, MARCHF9, ZNF319, SIX5, ZFYVE28, ST6GALNAC2, CEACAM19, BAG3, NAA80, CMTM5, GNAS, CTDP1, PPP1R3B, DET1, ANKRD33B, SETD1B, SOCS2, FUT2, VANGL2, SNTA1, PPP1R8, YY2, PCDHGA6, PKP1, THAP3, SGPP2, SURF6, UQCC4, FAM171A1, FBLIM1, PCDHGC4, SCAF4, EPN1, BASP1, C10orf95, ALPK2, TUBA8, TRIM52, ZSWIM8, KIAA1217, KMT2B, LAX1, B3GALT6, MN1, MVB12B, CPLX1, WDR24, NPR2, DYNLL1, MGAT2, VSTM4, NCLN, SERPINH1, FIGNL1, TOR1AIP1, OXLD1, ARHGAP22, ANKRD24, SIPA1L3, IWS1, ZFP90, FRAT1, NATD1, CHD8, DMWD, PHOSPHO1, IRF2BP1, CCDC63, SLC35C1, FICD, RRBP1, IRX6, PLXNA2, MAP2K3, TPM2, SRXN1, FNDC10, CSNK1D, SMTN, RTN4RL1, ZFHX4, BRD2, JUN, NFIC, FAM50B, ITGA5, COL27A1, TBC1D3C, SNX19, TPBG, TSPAN18, CAMK2G, CSNK1G1, ADGRB2, EVI5L, STAC, RHOB, FBXO31, TGFB2, AHDC1, TBCC, STOX2, KCNA5, GMEB2, SYT7, ZSCAN22, TMEM43, RFX2, CLASRP, HIVEP3, C2orf68, MCAT, SLC26A9, UTS2R, THAP11, WBP1L, LYRM7, PPP2R2C, TRAPPC12, MEOX1, VWC2, CHST3, AGAP2, DDIT4, SMPD3, TERF2, ZNF462, SLC35G5, ISLR2, SLITRK2, ZFP41, CYBC1, ZNF14, BORCS6, ARHGEF17, DNAJC30, ADO, SPECC1L, CHST10, ZBTB42, MMRN2, RBM19, PHYHIP, DCAF1, FAM193A, TRAK1, PIP5K1C, PHF12, B3GALT4, ARHGAP21, UQCC3, UBALD1, TSC22D4, MAML1, ATMIN, NKD2, SHROOM2, ATXN1L, FLYWCH1, ZBTB47, REXO1, KCNK12, MAN2B2, ACTN4, EGFLAM, ZNF786, NLRX1, ANKRD2, PRCD, MAMLD1, LRTM3, LARGE1, SKI, PCDHGA12, ZNF843, TJP2, CAVIN1, FOXC2, NSMCE3, SMARCC2, UFSP1, OTUD1, ARID1B, DHX38, ZNF784, IQANK1, BICRA, TMCC1, CHAC1, CACNA1A, TPO, LRP5, ZBTB22, DSP, LRP10, KCNB1, USP2, RASD2, MCAM, CDYL, CORO2B, NXN, SDK2, PINK1, ZNF441, DYNLL2, DGKZ, ZNF530, CSNK1G2, DLEU7, SETBP1, BSN, USP51, DAAM2, ING1, ATP11A, HSPA12B, SERPINA3, HPS6, DTX1, RBM4B, RANBP6, CCDC136, RSRP1, KCNN2, ABO, ABL1, ZNF490, SCAF8, GPR61, SLC38A7, OPA3, RSAD1, MYOCD, KCNJ8, TRIM62, SLC25A28, ITPR3, PAQR9, PECAM1, ZNF285, USHBP1, DEXI, FBXL7, KCNG2, ZNF2, FOSL2, IGFBP5, FNDC5, TLN1, TNFAIP1, HEYL, ZNHIT2, GALNT9, CEBPB, SLC7A1, BCL7A, DNAH10, GPRC5C, FZD2, ALDH1B1, ENG, CES3, PRAG1, LETM1, PRR14L, NALF2, SLC22A23, CSF1, GJA4, CAMSAP3, ZNF584, ZER1, PIAS4, CITED4, ST3GAL1, OTUD7A, R3HDM2, MYH9, KCNG1, SIPA1L2, ZXDC, AGAP4, TSPEAR, SYN1, TONSL, PRX, SACK1F, PCDHGA4, SYNPO2, SMAD7, ADRA2A, MYO18A, CFAP410, YJU2B, CLIC5, RAPGEF1, SEMA3G, NKX2-5, COL23A1, ROBO4, CHMP6, MFN2, SPHK2, SCAF1, SLC52A3, PRRC2A, JUND, ZBTB12, EME2, GPATCH3, CHST7, NFE2L1, ZNF75A, ATOH8, CATSPER2, FBRS, PCSK2, CHST2, GATD3, KLF15, MAP6, CBFA2T2, PCDHB16, NSUN4, FAM168A, MAFF, DHX30, SOX18, CATSPER1, C1orf159, BHLHE41, SPATA2, ZNF438, TESK1, ZNF10, BAHD1, LMNA, EVPL, GDPGP1, LMF1, NAIF1, ROR2, CCDC71, ARHGEF5, NOB1, CDK9, CCDC85B, APOL4, TBC1D24, RIMBP3C, BNC1, ZNF337, CENPB, ZNF665, DIPK1B, CLEC16A, TUBA4A, PRR12, NFIL3, ICE1, DDX28, KIFBP, FAM20C, AGT, CACNA1C, COA7, STAU1, LURAP1, ANKRD54, FOXO1, HAPLN2, KLHL26, PROB1, TTBK1, MCF2L, IRGQ, FBXL15, NUTM2A, GLIS2, SLC1A4, TBC1D2, ALPK3, ZNF805, EHD2, COL6A1, TRAF3, MAPK8IP2, EVC, HNRNPUL1, SAMD4A, TIMM29, SLC25A44, RHOBTB2, SCX, FLRT1, MBD5, CHMP1B, ST8SIA2, SLCO4A1, TICAM1, OSR1, KIAA1755, ZNF362, ZNF783, ELFN1, ITPKC, COL4A2, KIF1C, PRDM15, CAV3, TMEM185B, GATAD2A, LRRC10, TTLL11, TJAP1, RBM24, TSHZ3, IER5L, EMILIN3, TEAD4, UBALD2, CCDC149, CDH4, PICK1, RAB8A, NUCB1, MRTFB, PACSIN2, NDST2, ACIN1, MUC4, GDAP1L1, SKOR1, GDPD2, C2CD4B, TMC6, KANK4, SLC16A14, MAST2, FASTKD5, BDH1, SH3PXD2A, PTGDR2, RNF208, LSM10, HIVEP2, SNAP47, MTSS2, PISD, JRKL, HEY2, ZBTB40, MAP3K4, NUDCD3, DRD4, PDPR, MTHFR, RBM20, CCDC92, PIGZ, ZNF768, INAFM1, PLEKHA7, ARHGAP39, ZNF518A, SLC29A2, HSPA12A, HNRNPF, PPP1R37, ZNF34, POLR3H, TWNK, G0S2, ZNF846, MAP3K3, OGDH, CNNM4, RPTOR, PCDHGB4, SH3PXD2B, CBX2, USF1, HIF3A, PABIR1, DOLK, IRX3, ZBTB7A, PTPRS, GNAZ, CHAF1A, DLG5, ZDHHC14, UBE2J2, FUT1, GOLGA3, CLIC6, ARHGAP35, CIPC, ZBTB17, NCOA6, AKAP6, TRERF1, SYNDIG1, GPRC5B, SIK3, KMT2D, WDR6, CPTP, NQO2, C11orf52, CKAP4, METTL25B, MAP1A, KANK3, CREB3L1, IGSF10, PLVAP, AXIN2, C4orf54, ZC3H4, MTUS1, C17orf113, BRD3, SERTAD2, TRIM41, PCDHB5, RILPL1, VPS37B, ST8SIA5, PCDHGC3, KIF19, NCK2, GPR4, ZNF814, SIN3B, GAB2, CEP131, C1orf226, MAP3K15, RUNDC1, NCBP2AS2, NTN1, FOXK1, PRCC, INSYN1, ZNF75D, CRKL, MRM3, DDTL, KCTD11, CPAMD8, DCAF5, BOLA1, ZDHHC11, PDE4DIP, WIPI2, ADAMTSL5, ATAD3C, SVIL, IP6K3, TBC1D25, UTP3, SLC25A30, UCP3, AMBRA1, DNAAF2, LRRC55, LRRC32, SNX21, ZNF865, DNMBP, SLC26A1, PCDHGB6, NHSL2, HASPIN, ARHGEF15, ACOXL, ZNF585B, CCN2, KMT2A, BMP4, BCL2L13, SNAPC4, SNX22, CLDN2, LMTK1, PLEKHA6, NEB, SHROOM3, CBX4, ARID1A, FAM86B2, CCDC102A, ATXN7L2, FAM120B, TOB2, RNF113A, TMEM263, SLC12A7, SIRAL2, GPR75, TOR1B, KMT2E, RDH13, PITPNM2, ZBTB46, FAM181B, VPS9D1, ZNF853, RNF168, IGHMBP2, SMARCA4, NTF3, ZSCAN2, PCDH7, CACTIN, SH3RF2, TEF, MLLT1, TGOLN2, PCDHGA10, MAP2K7, SLC39A3, FAM193B, ZNF275, NOD1, PCDH17, BEGAIN, ANKRD9, CASKIN2, TECTA, SH3RF3, TAMALIN, BAIAP2L2, CXXC5, ZSCAN12, KCNJ12, ZNF579, BICD1, P4HB, KIAA1614, C6orf47, SCN5A, THRAP3, MESD, HBEGF, MUC3A, EHD3, NPIPB2, IGF1R, GRIPAP1, LMNB2, KPNA6, GAL3ST3, RRP36, YTHDF1, EXD3, RNF220, MAP3K10, KCNJ11, TAB2, CCDC184, ZNF821, BRPF3, DIP2C, GTF2F1, DSCAML1, POLR2D, ISG20L2, ICOSLG, DAPK2, KLHL36, HIPK2, LMOD1, LRP12, ZNF551, ANKLE2, EXOC3, ZNF622, CDK5RAP2, PKP2, FBXL16, CHPF2, PLXNA4, PAQR4, PHLPP1, FAM222A, SYNJ2, TRIO, RTL6, PPP1R15A, CDKN2C, PCNX3, PML, MIDEAS, GALNT17, PLEKHN1, TRIB2, PTGER4, AARS2, RP1L1, CHD7, HPDL, VIPR2, SIX2, DAPK3, RUBCN, HSPA1L, SYNM, FAM78B, HCN4, ZBTB7B, BCAR3, H1-0, ZBTB7C, B3GAT1, SYNPO, MYBPC3, RASD1, CRB2, SPAAR, NDNF, ZNF500, NPTXR, ZXDB, CRAMP1, ZNF8, KCNA3, AMER1, AJM1, PPP1R12C, CTSZ, GRAMD1A, PLIN5, FGD5, FBXL12, KNDC1, MRPL17, SHPK, TBC1D16, ZNF70, NTN4, SEMA6B, ZMYND8, SPDYE5, VPS39, PRPF31, IGFALS, PATZ1, RBMS2, PYGM, ACTN1, OSGIN1, DGCR2, MPRIP, WDR74, ZNF320, NGF, AGAP3, HPR, ZNF616, FBXO10, EEF2, RNF166, TMIE, NMRAL1, IER5, TSR3, MEX3D, THBD, PALM, FAM90A1, PCDHGC5, ZC3H13, TSPYL4, FLNC, YTHDF2, SPTBN2, SEMA4B, PLCH2, BRPF1, PRR3, CTXND1, TRIM3, SAC3D1, BCL11A, RXFP4, PCDHGB2, ZNF417, ZNF445, CDR2L, HGH1, WIPF3, CAMK2B, SSTR5, FBXL22, ASXL3, ADM, KRABD2, EGR2, MRGBP, MAP3K14, BCL2L1, ADAT1, PCARE, ANK1, ZNF608, TMEM140, SRPK3, WNT6, ITPRIP, RP9, RTN4RL2, CCDC40, TAF8, CAPRIN2, ZHX2, ARTN, KAT6A, TMEM250, IFFO1, CRTC3, PTX4, TNS2, FAM86B1, H2AX, ATP2A2, ZNF318, SACK1G, SNX29, POGZ, EID2, GPR20, PIP5KL1, ZNF407, BACH2, SLX4, PXN, UPF1, ZNF251, TBL1X, ZNF844, CLK3, KIAA1671, ANKRD11, ZNF423, EXOSC4, NSD2, AMOTL2, PLEKHM2, GADD45A, ZNF304, KLHL30, ZNF777, GJD3, MYH6, SLC9A1, PHF2, HNRNPUL2, VEGFA, TNNT3, FOXRED1, NOTCH1, ESRRB, STH, PARS2, DNMT1, SETD1A, LONP1, KLHL21, TBX20, MRGPRF, P3H4, PET117, C10orf71, N4BP3, ZSCAN30, NPIPB4, PTPN21, SPTBN1, HYAL2, SH2D3C, ZNF160, PRDM2, GJA3, C1QTNF1, ZNFX1, LDLR, FOXK2, TIRAP, GRIP2, NUMA1, ZNF785, GALNT8, PCDHGA2, MTG2, TIPE1, ZCCHC2, ALMS1, RNF40, NLGN2, ODF2, EEFSEC, IRF2BPL, RABL6, BORCS5, DACT1, VPS18, ZNF350, ZBTB5, RTL10, MYH11, SEPHS2, EP300, SEC14L5, PLEKHG2, NFYA, PLXNB1, ASB15, RNF26, CCM2, TPPP, DNASE1, ACO2, RGS6, MBD3, THAP4, ZNF747, ARVCF, NUAK1, RGS12, B3GNT9, MAP1B, NOS1, RASL10A, SIK2, TGFB3, UPB1, PTCD1, TOR4A, ARMC5, FOXC1, ANKRD20A1, MAP10, DAB2IP, TM2D2, SPECC1, ZNF609, NCDN, CCNQ, NR2F6, KLHL11, ITPRIPL1, FOXL1, SOX12, PLPP6, MALL, MLXIP, ZKSCAN3, MIEF1, TBC1D10B, AHSA1, BICRAL, MAP3K11, CNOT12, CSRNP1, ATP7B, NHS, SHISA7, INCENP, MSL2, MARS2, C1orf115, IQSEC1, JUNB, PTH1R, NACC2, SHB, PLAGL2, CD300LG, CCDC97, FBXO40, FAM110D, MLLT6, ING5, TRIOBP, PPP1R3G, ASXL1, MYO1C, CEP170B, TRIR, LRRN4, ZBTB20, LRRC37A, HS6ST3, NFATC1, DISP2, ZFP64, PRRT3, IRX2, SOX13, SLC25A53, CYP2D6, PPARGC1B, EHD1, NOVA2, MLXIPL, LRRC56, MTUS2, QRICH2, SRGAP3, FGFRL1, POLR3E, HIC1, NRARP, FAM124A, SPEN, HAND1, SMAD6, SRRM2, VSIR, MAPK4, EARS2, ITPK1, FOXP4, GIMAP8, KNOP1, SRRD, KCNC3, LRRC75A, ZNF469, SLC29A4, ZNF503, LPAR6, PODXL, IRS1, HRC, CIZ1, CA4, NR2F2, MUC16, TAS1R1, CYP17A1, CTTN, WWC3, DUSP5, SNAI3, LRFN3, IL25, GATA5, SLC27A1, DUOX2, TANC2, KCNH1, ST3GAL2, TSPYL2, SUPT5H, LARP1, SETX, ADRA1A, DISP1, GATA4, CCDC127, MAFB, SLC28A2, TMEM204, ZSCAN32, ZNF415, MRAS, PCBP1, TSPAN14, GGA1, CNOT3, ZSCAN18, ABRA, ZNF282, KLHL25, C2CD4D, GPR27, GCNT2, SLC25A35, GALNT16, SOD3, ERC1, PRDM11, BLOC1S4, LRRC3B, RTL5, NRTN, KIF7, SLC61A1, AOC3, ADORA1, IGSF9B, COA4, NDST1, AQP7B, PIK3R2, OLFML2A, CEP85, F2RL3, CDK13, IBA57, NRBP2, FADD, CANT1, LARP6, RAB17, PHRF1, DNAJB1, MYOM1, RASL11B, IGSF3, TSKU, ERVMER34-1, LRFN1, REM1, FAM78A, NME6, BOD1L1, MED9, PPARA, KLHL29, CHST12, PRDM4, GIMAP1, AGAP1, DUS1L, SEMA5B, ZNF808, SEC14L6, NR2F1, PPP1R12B, PDZRN3, KBTBD12, CABP1, FAM156A, ZNF862, USP42, ANKRD16, TRIL, EDARADD, RRAD, RBM10, GPR135, YBX1, IRX4, CDC42EP2, HELZ2, UBOX5, ZC3H3, GAS1, FSTL4, MINK1, LZTS2, THSD4, NFX1, PCDHGB3, DEDD2, GCC1, FUT4, EPAS1, TRIM54, ERG, PCDHB8, DLL1, PXDN, MXRA5, TET2, RGMA, FAT3, PRG4, GPC1, MEPCE, MAML2, ZNF221, FAAP100, TUT1, WIZ, RELA, PCDHGA5, LTBR, ANKRD23, P2RY8, ARHGEF11, ZNF746, SMCR8, KDM2B, HRH2, MAN1C1, MOB3A, GDF11, SHANK3, TMEM115, KDF1, TBX5, CLBA1, SOX4, TSPYL5, SUFU, KLHL31, ZNF276, COL13A1, TCF15, NOTCH4, GADD45G, JPH2, LDB1, PKDREJ, SPTAN1, SLC20A2, KLHL38, CLUH, ZNF787, HEXIM1, NAGLU, RNF43, MLPH, CTNS, SLC2A1, MGAT1, DGKG, MIB2, SLC41A1, ABHD15, PTGFRN, GEMIN4, BMP2, NAV2, ZNF250, KANK2, PCDHGA3, H6PD, FAM234A, COL6A2, YLPM1, FBXL18, ABAT, ADGRL1, NT5C1A, SORBS1, ZNF71, LRRC4, SPRY1, ZNF408, PYCR3, JADE2, NHSL1, MAN2A2, POU6F1, SMIM12, MPST, UBQLN2, RBM38, DHX34, RBM15B, NECTIN1, DCLK2, PDZD4, RAB11FIP3, STEAP3, TACO1, MT1HL1, ABCB9, TBX3, TRIM8, MAGI1, ANKRD17, PPL, FILIP1L, ZBED1, NXPH4, OGFOD3, TM9SF1, SNRNP35, EPN3, TENM3, EPN2, LENG9, EP400, ZBTB38, ANKS1A, NR3C2, SNX33, RAB11B, KANTR, FEM1A, NUP62, ZNF875, BRD4, CACNG4, MAPK7, TIMM22, SLC4A9, IQCE, BCL9L, PRMT2IP, HLX, UNC45B, ZNF792, FAM53B, PUDP, ZNF174, ZBTB2, DACT3, THAP7, SRCAP, ZBED6, TLE3, TACC2, ADAMTS8, TAB1, KLHL34, GRM8, SCARA3, OSBP2, LIAT1, AMIGO1, SP2, SLC8A1, VWA1, PRR16, CNNM3, TMEM203, FBXL14, PHF21B, ZC3H6, ANO8, BEND3, MTCL2, PDZD2, UBE2D4, ALKBH4, ZBTB18, MDC1, NAV1, LZTS1, TET1, TSC1, ZNF263, ATG4B, PPP2R3B, TCAF1, PCDH1, FOXF2, ARHGEF4, OGFR, BRF1, MID2, A4GALT, KSR1, ADAMTS7, KDM6B, TNRC18, SPEF1, C11orf96, CEND1, VASN, POP7, ANGPTL2, ARHGEF16, MAPKAPK3, NACC1, FZR1, ENAM, MAEA, ASB13, EFNB2, SF3A1, DCUN1D2, MYOZ3, SPSB1, ERICH5, KBTBD13, CDC42EP4, PPP1R26, STX11, TNNT2, TTN, SYNGAP1, SRCIN1, SOX9, CHST1, DNAAF3, PNPLA7, SLC35E4, N4BP1, FN3K, ZBED5, LINGO3, NAA60, FAT1, ZNF841, GPRIN2, NLRC5, SPNS2, CPN2, CPT2, JMJD6, TNS3, CEP250, MAP7D1, LRRC61, ZNF607, FBXO46, CDCA5, IRS2, IRX5, TMEM44, MUC20, GJC2, STARD8, CASKIN1, STK10, ZNF526, ERICH4, DPH7, UBAC1, TNFRSF8, NUTM2B, PAF1, MYORG, LIPE, PVR, PLXNB2, H1-10, SPATA13, GATA6, COL18A1, PRDM16, CCDC124, PRKCZ, KCNK6, PRRC2C, APOB, JAG2, EMILIN2, BCL2L11, PLIN4, ZBTB48, PPARD, LYPD5, ZNF836, INPP5E, AGAP9, ZFPM2, ADRA1B, PDIK1L, HOOK2, DRC3, PAGR1, GDF10, UCN, EIF4G3, FAM43A, AAR2, SLC38A10, UBTD1, MFSD6L, CHPF, YWHAG, PCDHGB1, PCDHGA1, MYO15B, PWWP2B, CSDC2, CCDC9B, ZNF77, LMTK3, RAB3IL1, ZNF211, FJX1, MIDN, KALRN, MYOM3, RAI2, ZNF471, ZNF324, WDR81, SIRPA, MAGEE1, FLG, SEMA6C, MTERF2, LZTR1, SERTAD1, SOX8, PPP1R9A, NEURL2, CDH23, OXA1L, NPTX2, RHOQ, HIC2, WSCD1, MARK2, KCTD2, MZF1, DYRK3, FAM181A, KIAA2013, TTC28, CAMKK2, KCNK7, LRRN2, ABCF1, DIAPH1, GPR35, ZCCHC14, RNF139, CLIP1, IGFBP3, GARRE1, KCNF1, MTCL1, GATA2, H2AJ, SLC35A4, MAPK8IP3, PGBD2, ZFHX3, FBXO34, ADNP, TNS1, KREMEN1, ARHGEF2, FAAP20, CHRNA10, GALNT15, AZGP1, POMGNT2, MRPS26, EFNB1, SYMPK, DUSP10, OLFM1, ZNF543, SPDYE1, VMAC, NCAM1, COQ8A, PIK3C2B, RIOX1, CCN1, NHSL3, BTNL9, KIAA0513, SH2D4A, PLPP7, FOXRED2, HDHD3, BTBD6, ABHD8, SOBP, NR1D1, MUC5B, SOX7, FANCC, ZSWIM1, TLNRD1, LDB3, HIP1R, STXBP1, LINGO1, ARRB1, SCN4A, TRAPPC9, SEC16A, POLR1A, METRNL, INTS5, KATNIP, RIN2, CCNJL, SPTBN5, MAGEF1, RAB20, TINAGL1, ZBTB4, CREBBP, ASH1L, LOC102723475, MGAT3, ATXN7L3, MYPOP, AR, ABTB2, SMIM10L1, INHBB, KMT2C, NPIPB5, MBD6, SRL, GRWD1, PKD1, CHTOP, MAP3K13, RBM15, SPTBN4, ZNF532, F8A3, NYNRIN, ROR1, ITPKB, ARK2C, DNAH1, ZNF264, GRM6, CEBPD, KLF6, KBTBD11, ZBTB39, CYREN, DLC1, SCGB2B2, SBK1, CDV3, SPEG, PPP1R13L, HSPB9, TLR9, MICAL3, FAM151A, AMZ1, RNF185, ZSCAN20, SRC, FNDC1, B4GALNT3, ASB2, RASIP1, INO80B, MYH7B, SLCO2A1, DPF3, RNF207, ZFYVE1, RAG1, IER3, KCNS3, NLGN1, ZBTB43, SLC45A4, DDX19B, BCAR1, DOHH, SEMA4G, XYLT2, TMEM127, TBL2, ABHD11, CISH, ARL10, MAP4, MLNR, ASB16, FAM43B, ZFP92, LRRC14, KCNT1, SLC8A2, PPFIA4, SGTA, DYSF, TMEM139, ZNF778, MTHFSD, ZSWIM4, SIN3A, PPM1G, CHDH, ZNF281, SNN, MYADML2, URGCP, MAST4, RCSD1, DAXX, GRAMD4, RBM14-RBM4, CUX1, ADGRD1, MYO18B, NRAP, ZBTB14, PERM1, SHISA6, GRM1, NCOR2, BMF, NCKAP5L, RRP1, LUZP1, OR1K1, ZNF629, TIGD5, IRAG1, ADRB2, CIC, GLDN, ZNF775, NIPA1, ZNF835, RREB1, CELSR3, ZSWIM9, MEOX2, PCDH12, TLCD3A, ZFTRAF1, MDGA1, MAML3, ARID3B, TSPYL1, TOPORS, MLYCD, KANK1, TMEM8B, CCDC8, CSPG4, CELSR1, RALBP1, B3GNT8, PLXND1, MECP2, KRABD3, ACTA1, LIMS2, ZNF316, SLC7A6, MYH7, DPH1, FAM32A, CD93, MYADM, ZC3H18, PCDHB11, SYT2, TUBB2A, ERICH1, ACACB, LCAT, FURIN, CUEDC1, ZBED4, MAU2, SDF4, LOXL1, LPCAT1, FKRP, RNMT, SOX17, PHETA1, UVSSA, POM121C, CECR2, TATDN2, SPRY2, YWHAH, CSGALNACT1, C21orf58, HSPA2, S1PR1, CMYA5, SAFB2, SACK1H, PGBD5, TMPPE, PLEKHB1, UBE2O, TENM2, SPRY4, AGAP5, SMTNL2, MUC6, SYNE4, AHNAK2, BPTF, CC2D1A, MATCAP1, LDOC1, PNMA1, DLL4, HDGFL2, ZFP3, DOCK6, STIM1, OXCT2, ZNF468, ZFP36L2, DDX23, ALDH3B1, RTL8B, ABCD1, DIPK2B, TTC9, TCF7, CLCF1, TMEM11, POLR1G, NFE2L2, CRAT, ZNF667, BRD3OS, STK11, BRINP1, OSBP, XIRP1, SMIM10L2B, DDX24, ZNF213, HCN2, MAPKBP1, ITGA3, TMEM175, RARA, ADAMTS15, TSNARE1, PEX14, ITPKA, PUS1, UBL4A, NTM, C1orf167, TRIB1, RERE, KIF26A, PLA2G15, NPIPB11, KLF2, RNF19B, C1orf116, WFIKKN1, ZNF516, CRACDL, ELOA, ANP32B, CSK, WNT11, AVPR2, MYO9B, BOK, TOM1L2, NELFA, LATS2, KCTD21, TLN2, NECTIN2, DGLUCY, FOXF1, SPG7, FYCO1, FSTL3, RAVER1, UBTF, CLDN9, RIMBP3, ZNF574, ZFPM1, FRMD4A, MYRF, PDGFB, DRC4, ZNF317, IRF2BP2, SLC16A5, ZKSCAN2, TNNT1, MICALL1, CLEC14A, LURAP1L, PPP1R13B, DUSP8, DNAJB13, HS3ST3A1, NFIX, ANKRD13B, NEURL4, LRFN4, ARHGEF10L, SH2B2, GPSM1, FLT4, TFEB, ZNF561, ASIC3, SSBP3, KIF3C, ZNF446, ENDOD1, TTI1, PSKH1, LRRTM1, EXTL1, PCDHGB7, USP54, UHRF1, PROCA1, MC1R, GFOD1, BCORL1, EXOSC6, ARPC5L, TSC22D2, GTF2IRD1, RNF213, ILDR2, SHANK2, IFT140, SALL2, TMEM41A, MYBBP1A, RGMB, SLC38A12, PDF, CORO6, DLGAP4, GAS2L1, FRMPD4, NFASC, FZD8, TAFA5, ZNF83, ICAM2, SLC25A29, ADORA2A, APOL3, SPTB, ICAM1, PHLDB1, RANBP10, KLHDC4, SPRED2, TPGS1, IQCN, AUTS2, ZNF774, CRMP1, MROH7, ARID5A, SMAD3, PTDSS1, SMG6, PCSK7, SNPH, CALHM2, GPR62, CDR2, PLEC, C6orf132, HSPA1B, STYXL2, DCHS1, SLC6A12, EHBP1L1, RGS9BP, SHROOM4

Column: LSA-2018-00233_TableS1.xlsx-Ctrl_Enriched-ENSG00000128923
Genes (1187): FOXD3, CLEC3B, LZTS3, IFIT3, ZNF480, SBK1, TSPYL1, ZNF251, ZNF467, ENDOD1, KIF3B, ZNF445, ZNF121, FAM110A, ZNF311, TEX2, F8A3, RAB11FIP3, MID1IP1, BTBD19, FOXC2, MAP7D3, LONP1, ZNF112, SV2B, SLC26A9, BRD3, ZNF135, TTI1, CHST7, ZNF780B, RRS1, TM9SF1, HELZ2, JUND, CAVIN2, NRXN2, MAP2K7, PLEKHG1, BAHCC1, TUSC1, WBP1L, ARF6, ZNF594, KMT2E, NLGN3, VPS18, KLHL21, EGR1, ARMCX4, NPIPB15, ZNF550, ZFP30, UBE2V1, MAP3K4, RNF139, FZD1, HCN2, DDX23, ZBTB1, SAPCD1, GPRC5D, NR2F6, MBD3, JADE2, RABEP2, DNASE1, AZGP1, PRSS23, NGFR, BCORL1, CCDC197, PABIR1, BICD1, ZBTB47, CKAP4, KRTAP5-1, CBFA2T3, H2AX, GP1BB, FAM181B, JPH2, CLDN5, SETD1B, IL18BP, VASN, NUMA1, COL6A2, EHD1, INF2, DOLK, FAM222A, ZNF281, NCK2, KIAA1217, BHLHE40, CYP2D6, PLEC, SPRED2, COL27A1, CDK13, RGS9BP, ERVMER34-1, ZNF721, PAQR4, GPER1, COMMD5, ZHX2, SOD3, ZNF211, NEXN, ZNF14, CHST12, TMEM140, TRIP11, SP2, PCDHGB2, TET2, UTP3, TNRC18, EMILIN2, PHLDB1, ZNF266, C2orf68, FMO2, PRMT2IP, PSMB5, RCSD1, KMT2B, ZNF484, PCDHGA6, ZNF441, ZSCAN26, TGIF2, SLC13A4, ZNF221, HDGFL2, PHF23, MLYCD, PCDHGA12, NCKAP5L, TBC1D10B, PRRC2C, ELAVL3, PRRC2A, ADCY9, PPP2R2C, NHSL1, SPSB1, SCX, FOXC1, R3HDM2, LIME1, NRTN, WFIKKN1, FAM78A, HSPB6, MFHAS1, ZMYND8, ZBTB20, CALML4, LZTS2, B3GALT6, BTN2A1, CCDC85A, SPACA6, KANTR, MEOX1, KLHL34, UBAP1L, MYPN, KDM8, NKRF, LENG9, YBX2, MEPCE, CAB39, LOC102723996, TNRC6C, RNF121, ANKRD20A1, PHRF1, TTC28, ITPKA, PRAG1, ZFP36L2, GPR173, ZNF574, HIVEP1, ZBTB10, SYNGAP1, PLEKHG2, MICAL3, ZFX, HS6ST1, CHSY1, TMEM51, PCDHGB5, ALG2, SLC35A4, TRIM38, ZFPM1, MOB3A, PLCH2, PPP4R3A, LARP1, GJA4, ST3GAL2, GDF11, SGSH, ZNF324B, CPTP, GPR68, ZNF629, ZNF275, THAP3, FBXO34, ZNF865, ZBTB4, MUC3A, REXO1, GPR135, BORCS6, SAMD9, SMAD7, CDV3, PPARD, CAPRIN2, ALMS1, ZSWIM9, NR2F2, FNDC5, NLRP1, DOT1L, DENND10, TRIM21, WDR88, SETBP1, NFE2L1, ZNF892, MYORG, SOX12, BSN, RHOBTB2, NGF, SHROOM4, CDC42BPG, MRAS, GSE1, SNAP47, B3GNT9, SLC45A4, AGAP9, OTUD7A, ZNF544, GNA12, SHANK1, BCL2L2-PABPN1, JDP2, BOD1L1, PCDHGA3, NPIPB13, ZNF175, HSPA1A, NCBP2AS2, HSPA1B, FBXL14, MTG2, FJX1, CYREN, MMRN2, PLCL2, TMEM273, FOXP4, CDK9, HEY2, XIRP1, MEX3D, DUSP8, CSNK1G2, ZNF239, SNRK, TRIL, CEP131, TCIM, KAT6A, ZNF844, CD2, FZD8, GVQW3, NAV1, MRGPRF, EFCC1, TBX2, HPS6, ZNF320, FOXK2, SLITRK2, N4BP1, ZNF765, C1RL, CHMP6, ZNF398, MEX3B, TPGS1, HRH2, YTHDC1, RBM24, RTL10, IRX3, KCNJ11, ADRA2B, HIC1, ZGPAT, NFE2L2, ZNF337, OGFR, STON1, CAV3, SPEG, MED26, RIOX1, TACC2, JRK, MUC20, LRRC10, CTCF, CCDC125, ZNF623, AKAP13, GEMIN4, APC, TUBA8, JMJD8, ARHGAP35, PRR14L, PRR12, MAP1S, ZNF700, NRSN2, ALKBH4, RARB, CDYL, ZFP64, CASKIN2, IER5, DAGLA, FILIP1L, ZNF554, ZNF782, FGFRL1, KCNA2, DIPK1B, PCDHGA8, ZBTB43, CDHR1, IER5L, SLC39A3, WSCD2, SLC25A29, GATA5, LRRC32, DIDO1, ST8SIA2, APOB, VWA1, MAML1, SYDE2, FZR1, SEC16A, ENTPD2, H6PD, EHD2, SIPA1L3, TAF7, COLEC12, ZFP90, PRR5L, SPTBN5, PROCA1, ZNF292, THAP12, CACTIN, TMEM127, AMACR, ZFHX4, PCDH17, PRKCQ, PCDHGA2, DRD4, ZNF469, ZNF609, MYH14, MRFAP1L1, IP6K3, SNX33, EXTL3, FAM156A, TLR6, GOLGA8Q, ZNF526, CABLES2, TGOLN2, RRP36, ZNF91, KBTBD2, CASKIN1, EEPD1, BICRA, GRM6, MAPT, MAP3K10, ATOH8, FAM193B, ASB2, CHPF2, LSM10, SLC26A1, RBM15B, P2RY2, ANGPT4, EP300, G0S2, KCNN2, UBE2QL1, ZC3H10, KCNQ3, EFNB2, TDRD10, ZNF432, TSC22D2, RASD1, LDLRAP1, LENG8, ZNF559, HYAL2, ANGPTL2, LRP3, RBM38, INSYN1, CACNG4, C7orf25, ZBTB22, SPEN, HNRNPH2, CLEC14A, KLF2, ADNP2, TOR4A, RIN2, ATP11A, SLC38A10, SYNDIG1, DUSP6, MAP3K14, ADRB1, SHANK3, SYNPO2L, IL10RA, MSL2, SPG7, RHOJ, PCDHB5, ZNF618, EID1, ZNF318, RAB8A, DAPK3, ZNF549, FEM1A, FKRP, RPRD2, IRS2, CALHM2, HIVEP2, IGSF10, JARID2, ZNF37A, QRFP, HRNR, WNT6, CEBPD, CASP8AP2, DUSP10, MXRA5, RGMA, ZNF316, KNOP1, FBXL7, TSHZ1, CCDC71, KIAA1549, TIRAP, ZBED8, IKZF1, MAP1A, GALNT16, AKAP17A, THAP11, SPDYE6, PFN2, CCDC102A, ZNF764, ZNF507, CCDC8, ZBTB18, ENG, GRIN2D, PTGDR2, ACSF3, CREBBP, SOX8, UBL4A, TBC1D16, SPRY1, UBQLN2, RAB40AL, CBX4, ZNF213, LRRC8D, RRBP1, KY, FBXO46, RALBP1, GYPC, SNPH, MATCAP1, TGFB3, RLF, SDHAF2, SLC4A9, SYNC, MTSS2, MAP1B, TLR9, EPM2A, SRXN1, ARHGAP21, MARCHF9, ARID1B, ZNF573, TRIB1, DISP1, ZC3H4, ZNF317, KLF4, LRFN3, PDP1, EPN3, C1R, LPAR1, ZNF625, ANKRD24, C11orf68, FIGN, NPIPB5, PCDHB14, KCNS3, SKI, GJA5, ANKRD50, FBXO10, NFYA, SMAD6, TSHZ2, KBTBD11, JCAD, KRABD2, ZNF70, ASXL1, COA4, PERM1, BICRAL, ZNF462, PCDHGB3, TRIM56, PAQR9, MIB2, SIN3A, ZNF443, GATA6, AHNAK, PHF3, OXLD1, KBTBD13, USP42, HYAL3, NXN, NPY1R, FAM32A, ELFN1, SCARA3, ZNF605, SYNGR2, SLX4, NINL, USPL1, ZBTB16, SERPINA3, EVI5L, CAVIN1, TSPAN18, ZBTB7B, TRIM52, IRF2BP1, AKAP12, RPAP2, RBM15, WDR24, SCAF1, LRFN4, ANKRD18A, ZFP2, GPR162, KANK1, ZDHHC11B, WDR6, ARMC7, FOXK1, MAML3, SYNPO, ANKRD33B, FOXS1, IFT54, PCDH7, ARMC6, CTDNEP1, CHST3, COL25A1, RTL5, RUSC2, SYNPO2, CHMP1B, ZSCAN22, GNAL, SYDE1, PPP1R9B, EBAG9, CSPG4, CH25H, TRIM39, C10orf71, SOBP, ZNF160, CACNG8, PLXNA2, ACKR3, SDHAF1, PPP1R3A, ZNF587, TMEM203, MAGEF1, KIAA1614, ANKRD9, PCDHGA7, MAP3K11, LINGO1, MYH13, TESK1, GNA11, ZNF256, PPP1R3B, LZTS1, SULT1C2, AKAP9, KCNH2, RNF168, FAT4, ZNF324, PRDM2, ZC3H13, PLEKHM1, IRF2BPL, HARBI1, SPATA13, CENPS-CORT, SLC4A11, WDR81, TIGD5, PCDHGA9, CRTC3, CAMSAP2, ZNF521, ANKRD11, ZDHHC5, HCFC1, MAP7D1, ZBED5, PCDHGB4, VSTM2L, ADRA2A, SLC34A3, ZNF608, ZFHX2, SOX13, B3GNT2, SART1, PLVAP, ZNF814, ZNF235, LRRC15, NECTIN2, ISLR2, CECR2, CCDC85B, ZEB1, PCDHGA1, YWHAH, ZNF12, TSHZ3, ZBTB38, C10orf62, PRIMA1, LATS2, ZNF483, LATS1, FGD5, ANKRD29, PCDHGC5, CTDP1, ZNF83, SAFB2, MRPS25, JUN, FASTKD5, ARHGEF35, ZNF417, TENT5B, UBE2O, RFX7, LRRC37A3, NCK1, UHRF1, NRIP1, DYRK1A, SPRY2, ZNF438, CDH5, KCNJ8, ZBED4, FRMD4A, ZNF853, NKX2-5, HRH1, SLC2A12, PLCL1, AUTS2, CLIP2, PPP1R9A, CAMKK2, ACTN1, PUS3, RBM6, PCDH1, PDZD4, CDR2L, JUNB, NFIX, C1orf115, ZNF836, FBXO31, UPF2, ZNF777, DEDD2, IL7R, WAPL, ERG, ZNF577, ZNF366, P2RY8, DNAAF2, ZDHHC14, BDH1, LMOD1, FAT1, C10orf105, NYNRIN, SOX17, INHBB, MAPK4, ZNF592, FBRS, EPDR1, TMEM259, CROCC, NOD1, LRRC14B, ARHGEF5, KMT2C, ZDHHC7, ZBTB35, ADGRL1, RNF185, TSPYL4, NCOR2, PPL, MIDEAS, FIBIN, LMTK2, ZNF180, ABO, CBARP, LBHD1, HLX, EHD3, MYH11, BCL9L, HCN4, KIF3C, XIRP2, RTL8C, XYLT2, MRPL57, DDX42, ZKSCAN2, CELSR1, R3HCC1L, COA7, GPATCH8, ARID1A, IL4R, VWC2, SKOR1, CHERP, COL22A1, ZC3H6, ZNF407, ZNF84, GLI2, WDR89, AP5B1, NPIPB11, ICOSLG, PCDHGB7, MAML2, NACAD, DCHS1, ZNF646, SMARCA4, TUT7, PHAX, USP54, TMEM115, MAFB, CD248, PCNT, MTCL2, NAV2, ZNF785, BAMBI, SPDYE1, ZBTB7A, ANKHD1-EIF4EBP3, SLC16A7, TMCC1, ARL10, ZNF227, NFIL3, ARMCX3, ZNF10, AHDC1, CCNL2, PCDHAC1, ZNF586, ADNP, IRX5, ABI3, GATA4, ZNF761, STX11, PCDHGA10, ZNF701, PAGR1, NOVA2, ARHGAP23, CDC42EP2, ZNF418, SPRY4, LRTM3, PCDHGA5, MYH15, ZSCAN20, MR1, EPHA2, HAND2, NECTIN1, ZNF226, ZNF543, FBXL22, ALPK3, PRR16, IRS1, EMILIN3, PCDHGB1, BCL7A, PRDM16, CACNA1H, HEYL, ZNF805, GPR75, ZNF786, KMT2A, CDNF, PGBD5, PPARA, UBALD1, ATMIN, SYNRG, ZNF439, TBC1D24, MLLT1, SPAAR, MAZ, SLC25A24, ZNF696, SNORC, AGAP2, UTP14C, KCNJ4, EVC, ZNF460, ZBTB2, JRKL, TCF15, BPTF, CHAMP1, TNNT1, MAFK, ZNF775, ZFHX3, ITPRIP, ZBTB11, NXPE2, ZNF774, TOPORS, BCAR1, EMILIN1, MMP17, NLGN2, ZNF454, ERC1, DOK7, THSD1, ZNF394, FAM43A, ZNF503, APEX1, PCDHGA11, CEP126, FOSL2, POU6F1, DUSP16, SPTBN4, C14orf132, CHPF, MTCL1, KMT2D, ARHGAP31, ZNF611, SPTBN2, ADORA2A, LY6G5B, SPDYE5, ZBED6, GPR17, IFNAR2, SH3PXD2B, CEP170B, ZKSCAN5, ALPK2, DUSP7, ATN1, PPP1R12C, THAP7, TET1, APCDD1, SHB, ZNF329, CHST1, ZMIZ1, KCTD6, RILPL1, IGF2, NTN4, FYCO1, IL17D, ZNF792, TANC2, DAB2IP, NRARP, CCDC89, VCAN, ZBTB40, EIF5, RGS12, CCDC180, SNX21, BAHD1, ADRA1A, ZNF71, TCEAL2, ZNF146, SURF6, GPR174, BCOR, BYSL, OPA3, ZNF415, IGSF3, CAMSAP1, PPP1R26, ZNF233, ZNF665, ZFC3H1, KIAA1755, ZNF75D, CEP295, PCYT2, ZNFX1, BTNL9, ZNF850, KIAA0408, BRPF1, HYAL1, RPUSD2, CANT1, SRCAP, CLPB, SETD1A, CCDC92, DIPK2B, ZNF142, MBD4, COL23A1, PDZD2, UCN, AMIGO3, GPR4, PCDH12, CCDC9B, SSC5D, HERPUD1, ZSWIM4, ABL1, EPPK1, DCUN1D2, C11orf96, VCF1, TBX5, PLEKHN1, ICAM1, INKA2, ZNF808, ZNF234, PIP5K1C, SHOC2, NHS, UVSSA, C2CD4D, DNMBP, RBAK, SETD2, ZSCAN30, ADAMTS15, CSF1, ADORA1, CASZ1, CCNJL, ZNF684, IRAG1, KLHL6, DTX1, ZNF44, GNAO1, MYO15B, RASD2, NCOA6, SRRM2, KLHL38, ZNF616, RAI1, ANXA2R, SAMD9L, SETX, MYO9B, ZNF174, DLGAP4, FAM124A, SLCO2A1, ZNF703, RBBP6, PLIN4, STON1-GTF2A1L, BCLAF3, NUP62, PCLO, KIAA1671, MGAT2, IQSEC1, RIC8B, ZRANB1, GAREM2, CIC, RIPK1, TPPP, UQCC3, ITPRIPL1, ARHGEF17, CELSR2, ZNF528, ZNF518B, ZNF197, TPM4, ZCCHC2, SCAF4, RHOB, ADGRA2, NOCT, BRPF3, FOXO6, ZFY, NFIC, GATA2, ZNF768, GAS1, PPRC1, FAM20C, STARD9, SON, AJUBA, DLG5, PCDHGB6, GPR161, ARHGEF15, CEBPB, PROB1, ZNF189, PLEKHA6, PLEKHM3, NPIPB4, CHD7, PCDHGA4, TATDN2, IGFBP5, AMOTL2, CD99L2, EXOC3, CNR1, FADD, TRERF1, PLEKHD1, RRAD, BCL9, FAM222B, ASB6, MYSM1, SPHKAP, ZNF182, YLPM1, NR4A3, PWWP2B, CTIF, ZNF502, CHAF1A, CRAMP1, NSD2, KANK3, SDF4, ZNF319, BRD1, KLHL11, NDNF, UCP3, KAT6B, METRNL, MN1, TLNRD1, ASH1L, NTN1, TICAM1, SMG6, GRIN3A, ZNF304, DRC4, RDH14, NCLN, PRELP
